Gene lists read by software from the paper's tables and supplementary files (Rummagene). Names were converted to human gene symbols, whatever the organism studied; row order is not kept.

Genes (18): GPR32, VAMP5, SRRM2, CCL2, GPR18, WARS1, CISH, IDO1, IL13, CD163, MRC1, CCL20, FGL2, ALOX5, APOL3, IL6, TGM2, IRF1
Column: cells-13-00017.nxml--Unnamed_0
Caption: and FPR2 in FACS buffer for 15 min at room temperature in the dark (**Table 3**)  Flow cytometry antibodiesLive/DeadCD3CD31CD45CD54CD56CD68CD80CD90CD105CD106CD206ChemR23Ki-67FPR2

Genes (11): CMKLR1, FPR2, VCAM1, NCAM1, CD80, THY1, MRC1, ICAM1, PECAM1, PTPRC, CD68
Column: cells-13-00017.nxml--Target
Caption: and FPR2 in FACS buffer for 15 min at room temperature in the dark (**Table 3**)  Flow cytometry antibodiesLive/DeadCD3CD31CD45CD54CD56CD68CD80CD90CD105CD106CD206ChemR23Ki-67FPR2

Paper: PMC10778346
